Paper: PMC13558705
Gene lists read by software from the paper's tables and supplementary files (Rummagene). Names were converted to human gene symbols, whatever the organism studied; row order is not kept.

Column: 41467_2026_76472_MOESM3_ESM.xlsx-Supplementary_Data_11-Supplementary_Data_11_GSEA_results_for_the_overexpressed_genes_in_the_TCGA_cohort_using_the_top_25_SBS_D_samples; 41467_2026_76472_MOESM3_ESM.xlsx-Supplementary_Data_11-Unnamed_2
Genes (11): ATF4 DUSP14 EIF1 FJX1 LDLRAD3 LIG3 NAT9 PSMC5 TLCD1 TRMT112 ZNF830

Column: 41467_2026_76472_MOESM3_ESM.xlsx-Supplementary_Data_16-Supplementary_Data_16_GSEA_results_for_the_underexpressed_genes_in_the_TCGA_cohort_using_all_SBS_D_samples; 41467_2026_76472_MOESM3_ESM.xlsx-Supplementary_Data_16-Unnamed_2
Genes (92): ABI3BP ACOXL ALKAL2 ANKEF1 APBA1 APH1B ARHGEF37 C20orf202 CDS2 CFAP43 CFAP69 CSNK2A1 DNAI4 DOCK11 DSTN DZANK1 FASTKD5 FILIP1 GDF7 GLDC GPRIN2 GRAMD1C HES2 HSPA1L IL17D ITM2A KAT14 KATNAL2 KCND3 KIF16B KL KLF9 KLHDC1 LDLRAD4 LIFR MAN1C1 MAVS MCM8 MGME1 MKKS MROH7 MYOCD N4BP2L1 NAPB NDUFAF5 NEK11 NPHP1 NUDT12 OVOL2 P2RY12 PANK2 PBX1 PCDHGC3 PDE5A PLA2G4A POLR3F PPP1R12B PRKAA2 PTPRA RAB3C RALGAPA2 RBBP9 RIN2 RNF24 RRBP1 SLC16A7 SLC2A4 SLC8A1 SLX4IP SMIM26 SNTN SNX5 TASP1 TDRP TLR10 TMEM107 TMEM230 TMX4 TNFSF10 TRMT6 TRMT9B UBOX5 VPS35L ZC3H6 ZNF331 ZNF382 ZNF415 ZNF429 ZNF665 ZNF790 ZNF813 ZNF85

Column: 41467_2026_76472_MOESM3_ESM.xlsx-Supplementary_Data_18-Supplementary_Data_18_GSEA_results_for_the_underexpressed_genes_in_the_TCGA_cohort_using_the_top_25_SBS_D_samples; 41467_2026_76472_MOESM3_ESM.xlsx-Supplementary_Data_18-Unnamed_2
Genes (38): ANKEF1 AP5S1 BTBD3 CDS2 CENPB CSNK2A1 DSTN EIF4EBP2 FASTKD5 FERMT1 FKBP1A HES2 KAT14 KIF16B LDLRAD4 MAOA MAVS MCM8 MGME1 MKKS NDUFAF5 PANK2 PSMF1 PTPRA RBBP9 RNF24 RRBP1 SLX4IP STK35 TASP1 TBC1D20 TMEM230 TMX4 TRMT6 UBOX5 VPS35L ZC3H6 ZNF813

Column: 41467_2026_76472_MOESM3_ESM.xlsx-Supplementary_Data_23-Unnamed_1
Genes (8): MLH1 MLH3 MSH2 MSH3 MSH6 PMS1 PMS2 POLD1

Column: 41467_2026_76472_MOESM3_ESM.xlsx-Supplementary_Data_24-Unnamed_1
Genes (6): MLH3 MSH2 MSH6 PMS1 PMS2 POLD1
